Gene lists read by software from the paper's tables and supplementary files (Rummagene). Names were converted to human gene symbols, whatever the organism studied; row order is not kept.

Genes (7): COL1A1 COL3A1 COL5A2 SMAD3 SMAD7 TGFBR1 WNT1
Column: KVIR_A_2747487_SM3776.docx-3-Genes

Paper: PMC13682406
